Paper: PMC5883376
Gene lists read by software from the paper's tables and supplementary files (Rummagene). Names were converted to human gene symbols, whatever the organism studied; row order is not kept.

Column: CN-16-137.nxml--Unnamed_0
Caption: **1**  Summary of TRP channels regulated by cannabinoidsTRPV1TRPV2TRPV3TRPV4TRPM8TRPA1
Genes (6): TRPV4, TRPV1, TRPV2, TRPM8, TRPV3, TRPA1
